Paper: PMC13557331
Gene lists read by software from the paper's tables and supplementary files (Rummagene). Names were converted to human gene symbols, whatever the organism studied; row order is not kept.

Column: 1414-431X-bjmbr-59-e15577-suppl.pdf-0-Genes
Genes (56): ACADS, APOBEC3D, ASPSCR1, B2M, BTBD3, CD109, CD276, CD52, CDX1, CIB3, CORO1A, CPNE7, DTX1, EEF1A1, FTL, GRB7, HBD, HES4, HLA-G, HPR, LATS2, LIM2, LRFN4, LYZ, MRPL49, MT-CO1, NCF1, NCF4, PAGE5, PLOD3, PRMT7, PTMA, RFNG, RPL11, RPL19, RPL27, RPL30, RPL7, RPS12, RPS17, RPS23, RPS24, RPS29, RPS3, RPS4X, S100A11, S100A13, SH3BGRL3, SLC17A7, SOD2, TXNIP, UBC, UBE2E3, VIPR2, ZDHHC8, ZNF580
